Paper: PMC11585693
Gene lists read by software from the paper's tables and supplementary files (Rummagene). Names were converted to human gene symbols, whatever the organism studied; row order is not kept.

Column: mmc1.docx-0-ID
Genes (27): GRP, PLA1A, WNT5A, F2RL2, SLC2A3, OLFM2, IGFBP3, TIMP1, ISM1, FSTL3, PRRX2, MXRA8, FHL3, MEGF6, COMP, RCN3, CDR2L, RGCC, ALDH1A3, EVA1B, GPC1, BGN, COL18A1, NOTCH3, GJA4, CHPF, HOMER3
